Source: Rummagene, which extracts columns of genes from supplementary tables. Genes are given as human symbols even where the study used another organism, and not in the table's order.

Genes (786): GPR142, OR4P4, EDNRB, NPBWR2, OR13C9, GPR171, SSTR4, OR13C3, ADORA3, OR2W1, OR2L5, OR5AL1, PTAFR, FPR3, OR7C1, OR5H2, HRH4, P2RY1, ACKR3, OR4K13, GPR160, OR2W3, OR10W1, OR13D1, OR2A12, ADGRG7, OR2T29, TAS2R39, GRM3, ADGRG6, OR6Y1, OR13C4, MCHR2, OR52B2, SUCNR1, OR6B3, OR4C3, ADGRB3, OR14I1, OR52P1, ADGRF5, TAS1R1, GPR37, OR2T2, PTH1R, OPRK1, OR56A4, GPR55, OR2G3, AVPR1A, OR6B1, OR10G3, OR2L8, OR6V1, GPBAR1, TACR3, ADGRD2, NPFFR1, OR2AG2, GPRC6A, TAS2R31, GRM7, OR8H2, GPR78, OR4K5, OR10J1, OR52K1, OR2A25, OR1S1, GPR21, OR5K4, OR51E1, OR52I2, ADGRF1, PROKR2, GPR75, DRD1, OR51I2, TAAR6, TAS2R14, MTNR1B, OR51B4, GPR161, GHRHR, OR6P1, OR52I1, F2RL2, OR2T10, ADGRF3, FPR1, OR2M2, OR5M10, OR4X1, ADRA1B, OR4B1, OR1E1, OR5D14, PRLHR, GPR37L1, MAS1, OR51T1, OR4C11, TAS2R16, OR5D13, OR5B21, OR51E2, ADGRV1, OR2L13, OR6X1, TAS2R9, TAS2R43, P2RY13, OR11L1, OR5L2, OR2T1, OR10AG1, SSTR5, OR10A3, OR11A1, OR14A16, FZD7, ADGRB1, OR10H4, OR10G4, OR7A5, LTB4R2, OR13H1, OR8K1, OR8G1, GPR135, ADGRL2, GHSR, OR1A2, P2RY6, CXCR1, OR4A16, OR6C75, OR9I1, OR9K2, RRH, LPAR6, OR13C8, OR51F2, OR51A2, OR8J3, NPY1R, CCR5, OR4C16, OR2J3, LHCGR, GPER1, OR52E2, GPR156, OR10K2, TAAR9, OR51M1, OR10AD1, MRGPRX3, GLP2R, OR10A6, OR2A42, OR10G6, FFAR4, FZD10, CRHR1, OR9G4, OR5M1, S1PR3, OR5D16, OR52E6, GPR15, TAAR8, RHO, PTGDR, OPRD1, PTGIR, OR52R1, OR56B4, OR14A2, OR5K1, OR1L4, OR5B12, OR4D10, OR52M1, OR8B8, CCR7, HTR7, RXFP3, OR2T12, GPR26, OR5AS1, MTNR1A, OR52N5, ADRA2A, OR4F3, OR52L1, ADRA2B, OR4K14, OXER1, OR2AJ1, OR10J4, GPR101, OR4N2, OR2C1, CMKLR2, OR52A1, NPY4R, NPSR1, TAS2R1, OR52E5, OR5M3, GPR4, OR4Q2, TAS2R10, OR51V1, OR4Q3, OR4C46, OR5M9, ADRB2, OR8G5, OR5P2, TAS2R42, OR10AC1, OR10H5, OR1L3, OR4D11, FZD9, ADGRE2, OR2L2, OR51G1, FFAR2, OR11G2, DRD3, OR1D2, AGTR2, OR5H15, OR8B2, CHRM3, TACR2, OR51B6, OR56A5, OR10H2, S1PR1, TAAR2, CELSR1, VIPR2, GPR119, CCR9, OR52N1, OR5AU1, TAS2R19, OR1I1, BDKRB2, GPR31, GPR148, GPR162, P2RY11, OR2T35, OR13J1, OR11H1, OR2Y1, EDNRA, OR4C6, OR2B6, OR4A15, OR2T3, ADGRG1, ACKR1, TACR1, OR10A4, OR6K3, VN1R2, HTR6, OR4D5, KISS1R, OR4A5, OR52D1, MC4R, OR1N2, OR4N4, OR6F1, OR10J5, OR5AN1, OR6C76, LPAR5, OR10H3, OR2M3, OR4F5, OR1Q1, GPR83, GPR42, OR56A3, OR2AK2, NTSR1, GPR174, OR52N4, ADRB3, P2RY10, ADGRE5, OR2T11, CELSR2, OR10D3, GLP1R, OR8H1, GALR2, GPR132, OR12D2, TBXA2R, NPY5R, OR2A7, ADORA2A, OR5K2, MRGPRX4, OR5H1, CYSLTR1, OR4S2, HTR1E, ADRA1A, OR2G6, TAS2R5, NMUR2, OR7A17, OR4F29, OR1B1, OR13C5, GPR20, OR5T2, GPR153, GPR151, OR2D3, ADGRG2, TAS1R2, S1PR2, OR7G2, OR6J1, OR10G9, GPR183, OR4M1, MAS1L, TAS2R30, GPR52, HTR2A, OR52K2, OR13A1, CXCR3, OR9Q2, OR8U1, OR2M7, CMKLR1, OR5H6, OR2B11, GPR19, OR10A7, OR5A2, OR5C1, OR2H1, OR6Q1, OR8K3, OR6A2, TAS2R41, OR52E8, GPR158, ADRA2C, UTS2R, ADGRG3, OPN1MW2, OR8D4, HTR1D, GRM8, ADGRE3, ADGRA2, OR4F16, OR1J4, OR2M4, HTR2C, OR9Q1, PTGFR, CCR6, OR56B1, OR52B4, OR4D2, TAS2R40, OR5V1, GPR50, ADGRL1, TAS1R3, OR10K1, OR2AP1, RXFP1, OR6N1, OPN3, OR4F17, OR2AG1, OR51S1, TAS2R4, C5AR1, OR10Z1, MC3R, OR8J1, OR1C1, GPR65, P2RY14, OR10T2, OR11H2, OR2T6, OR2A5, NMUR1, OR3A1, OR2L3, P2RY8, HTR2B, OR10A2, OR5B3, TAS2R46, CCR4, ADGRF4, OR5AC2, OR5AR1, HRH1, OR4K17, HTR1B, GRM2, ADGRD1, OR6B2, OPRL1, VN1R5, GPR87, ACKR4, OR14K1, GPR25, HCAR1, GIPR, GNRHR, CHRM2, OR2V2, OR4K3, HCAR2, OR1K1, OR2J2, OR7A10, OR8H3, OR51Q1, OR4C5, LTB4R, OR1M1, OR5B17, CXCR6, OR51B5, HCRTR2, OR2C3, FZD4, OR4D9, ADGRB2, OR52J3, OR52E4, OR10G2, FZD2, OR7G1, GCGR, GPR176, OR2M5, OR52E1, OR2G2, OR52W1, OR1N1, OR5J2, OR11H7, GPR85, OR4K15, OR10X1, OR1A1, MLNR, PTGER2, OR6K2, PITPNM3, OR4D1, OR8K5, OR1E2, OR2T4, P2RY2, OR2T8, LPAR2, GPR3, PTGER3, OR2T33, GPR146, OR1L6, DRD4, ADGRA1, CXCR2, CNR2, CX3CR1, P2RY12, OR4M2B, ADGRL3, OR4C15, GPR173, NTSR2, OR4N4C, ADGRL4, CALCRL, OR10V1, ACKR2, OR8D1, GRM5, OR10H1, CCKBR, GPR22, OR51D1, OR9G1, OR6K6, GPR61, CCRL2, OR1J1, OR51L1, OR51F1, S1PR4, GPR68, FZD8, OR5AK2, OR4N5, OR6C65, TAS2R3, FZD5, OR5T1, OR12D3, GPR179, MRGPRX2, GRM1, OR10Q1, OR10S1, SMO, OR14C36, OR10G8, ADRA1D, TAAR1, PROKR1, OR10R2, TRHR, GABBR2, OR1L8, OR2D2, TAS2R60, OR4M2, OR8B12, RGR, OR8I2, OR6C2, OR5W2, FSHR, OR6C1, CXCR4, OR6C68, OR14J1, NPFFR2, RXFP4, OR2H2, GPRC5A, HTR1F, GPR88, GPR45, OR6C70, OR52B6, OR13G1, OR2J1, GPR32, OR4F15, VN1R1, XCR1, FZD1, OPRM1, HTR4, OR4C13, TAS2R50, OR10G7, GPR139, OR8U3, OR2AT4, CHRM4, OR2AE1, MRGPRD, OR11H6, OPN1MW, OR8S1, OR1G1, OR6T1, ADGRG4, OR6N2, PTH2R, GPRC5B, SSTR2, MC2R, HRH2, C3AR1, GRM4, OR51I1, OR2A2, MC5R, GPR152, OR6S1, OR10C1, OR2T5, OR1F1, OR56A1, OR10P1, OR12D1, OR4E1, GPR27, GPR18, CHRM5, OR5F1, QRFPR, OR1D5, OR4K1, OR4A47, OR2F1, OR3A3, OR3A2, OR51B2, OR5T3, OR1J2, C5AR2, F2R, GPR39, GPR17, OPN4, TAS2R13, OR11H12, RXFP2, GPR35, GABBR1, GRM6, VIPR1, OR5L1, CCR10, OR2B2, LPAR1, OPN1MW3, OPN1LW, S1PR5, OR8D2, FZD6, OR52N2, HCAR3, OR2V1, OXGR1, OR2A14, OR2A1, CCKAR, MC1R, SSTR1, CCR3, TAS2R38, OR2Z1, OR8J2, OR2S2, MRGPRE, P2RY4, TAS2R8, AVPR2, GPR84, CALCR, ADCYAP1R1, OR2A4, OR52H1, OR6C3, CYSLTR2, OR9A2, OR4F21, TSHR, OR4C45, GPR6, TAS2R7, HRH3, OR7D4, OR4X2, OR2F2, OR5M8, OR7C2, LGR6, BDKRB1, GPR82, CCR1, OR8B3, HTR1A, CNR1, ADGRA3, F2RL1, OR6C6, OR2T27, CRHR2, AGTR1, OR4K2, OR52A5, MRGPRF, NPY2R, OR7D2, OR5A1, DRD2, FFAR3, OR51A7, FFAR1, GALR1, CASR, ADORA2B, OR13F1, PTGDR2, LPAR3, PTGER1, OR5P3, OR8B4, OR8A1, OPN1SW, OR6C4, SSTR3, LGR4, OR4E2, OR5M11, OR6M1, GPR141, OR5H14, TAS2R20, OR4L1, OR51A4, OPN5, GPR33, OR2T34, OR7E24, CELSR3, OR4F6, GPR62, OR6C74, OR5B2, OR7G3, OR2K2, LGR5, OR5K3, HCRTR1, OR5AP2, GPR150, CHRM1, OR5D18, GPR149, OXTR, VN1R4, DRD5, FZD3, PTGER4, GPRC5C, MRGPRG, ADGRG5, GALR3, SCTR, ADGRE1, CCR2, OR10A5, OR1S2, MCHR1, TAAR5, HTR5A, OR4C12, GPR34, GPR12, OR5I1, OR4D6, F2RL3, OR4S1, LPAR4, OR11H4, OR2B3, OR51G2, ADORA1, CXCR5, OR13C2, FPR2, MRGPRX1, APLNR, CCR8, NPBWR1, AVPR1B, OR2T7, GPR63, OR9A4, ADRB1, GPRC5D, OR1L1
Column: 41392_2026_3054_MOESM6_ESM.xlsx-WT_logCPM-Unnamed_0; 41392_2026_3054_MOESM6_ESM.xlsx-OCRL-KO_logCPM-Unnamed_0; 41392_2026_3054_MOESM6_ESM.xlsx-WT_CPM-Unnamed_0; 41392_2026_3054_MOESM6_ESM.xlsx-OCRL-KO_CPM-Unnamed_0

Paper: PMC13731648
